Gene lists read by software from the paper's tables and supplementary files (Rummagene). Names were converted to human gene symbols, whatever the organism studied; row order is not kept.

Genes (35): GPR55, ADAP1, S100Z, FOLR2, GRAMD4, CX3CR1, NBPF11, SLC23A2, HAL, ODF4, STAC3, KLHL30, GPR173, TLR7, CD2, LGALS12, C15orf62, RUSC2, STEAP4, LRRC17, CEACAM4, MTUS1, SIGLEC15, SERPINB2, CD244, VSTM1, NFE2, TRAF3IP2, SPNS3, CHRND, FCN1, RDH12, BATF2, AKR1B15, LILRA5
Column: cr20161x8.xlsx-2A_Mb_spec_Pa-Unnamed_13
Caption: (A–D) Activation specific accessible promoters in (A) Mb, (B) IFNγ, (C) IL4 or (D) TPP stimulated human inflammatory macrophages. (E–H) Activation specific poised promoters in (E) Mb, (F) IFNγ, (G) IL4 or (H) TPP stimulated human inflammatory macrophages. (I–T) Activation specific (I–L) strong, (M–P) weak and (Q–T) poised enhancer positions in baseline macrophages and three human macrophage activation states. (U) Gene ontology enrichment analysis for activation specific strong and weak enhancer in MTPP. (V–Y) Positional weight matrices (PWMs) of the top 5 enriched motifs for TFs at activation specific accessible promoters and enhancers in (V) Mb, (W) IFNγ, (X) IL4 or (Y) TPP stimulated human inflammatory macrophages  Click here for additional data file

Genes (123): ZNF407, ABCG1, CASP5, VCF1, CMIP, PAQR5, ITGB7, DEFB1, SPINK1, LILRB1, CLEC4D, IFI27, OAS1, CCL7, MLPH, RCAN1, MGST1, VOPP1, GBP4, TMEM156, IFITM10, FNTB, CXCL9, CALHM6, ZNF750, FCMR, DDT, TRIM69, CD79A, FAM107B, TRIM46, ATP10D, ZNF438, HTATIP2, CIBAR2, TMEM272, C4BPB, CCL2, C1orf105, CAPNS2, CXCL11, ENG, ICAM2, ANKRD28, GBP1, AKR1C1, QTMAN, TCN1, AHCYL1, SNX10, CASP4, SLAMF7, SMN2, UBD, CD248, SPATA12, RFX3, HTRA4, ANKRD33, SH3BP5, S100A13, TRIM54, CLEC6A, SLC35E3, FCGR1A, C2, AKT3, AOC2, NTN5, PTP4A2, NCF1, NR1H3, TBC1D25, CHIT1, IL31RA, GABRR1, MACC1, S100P, GPR33, PPARG, FHL1, PPEF1, ATOSA, RAPGEF1, SERPINB13, SLC28A3, SERPING1, OLFML3, RAPGEF2, KCNG4, CCL8, CLEC12A, NCOA7, ZBP1, C5AR2, TM4SF19, USP49, TTC9B, CP, VAMP5, CHI3L1, BEST1, CATIP, GPATCH1, CXCL10, YPEL4, AIM2, TMEM74B, PPIAL4G, ACSL1, SPINK6, CGAS, DIO1, PRXL2A, APOE, MFAP4, PLAAT4, PLEKHB1, TRIM55, UCN2, CDH26, CAMP, MSR1
Column: cr20161x8.xlsx-2B_MIFNg_spec_Pa-Unnamed_13

Genes (96): GOLT1A, PMEPA1, SLC7A8, DAGLA, ITPRIPL1, NIBAN3, CLIC2, ZFAND6, ACSM5, JAG2, ARHGAP45, MEX3D, SUCLA2, SELL, PEMT, WNT5B, GNAL, NET1, RNF19A, IL1R2, SERPINF1, MMRN1, MS4A14, IL17RE, TP73, MYL9, IL16, CCL22, SDC2, SYNPO, ZNF366, ADORA3, SATB1, KLRK1, ABHD16B, OLFML3, CD1B, GPR88, FAM163B, PDCD1, CD209, HRH4, CELF1, MYOG, TIFAB, QPRT, FOXE3, LPAR5, GRAP2, TRPM1, LY9, OXR1, PPP2CB, MYLK, GPR20, CLEC10A, CXCR1, ARHGEF15, PLCL2, CALCRL, SULT1C2, LIMS1, LIPA, TRIM34, AFF3, FCER2, GPT, ALPK3, IL40, TMEM156, IQSEC1, ACOT7, KLRG1, CEP85L, RAB33A, RNASE1, CD1E, CD226, CD36, JUP, BLNK, KRT17, LYST, ESPNL, TREML2, C19orf33, BATF3, OTOF, CD200R1, FXYD3, CTNNAL1, C10orf105, CLEC4G, ST6GAL1, CD1C, TRAK1
Column: cr20161x8.xlsx-2C_MIL4_spec_Pa-Unnamed_13

Genes (81): KCNN3, LAMB3, EHF, CLEC17A, SCN1B, S100A12, INAVA, SYTL3, TMEM125, TREML1, KRT23, TNFRSF9, ADAMDEC1, EREG, SGPP2, KCNE4, CAMKK2, PPBP, CST7, EDN2, ADGRE3, HLA-DOB, GHRL, KCNJ18, GRAMD1A, SPATC1, BUB1, RLN3, SH2D2A, IL1A, NNMT, KRABD1, PDE4DIP, EBI3, TARP, ALOX15B, FPR2, SLC12A4, TPCN1, MAP3K7CL, VNN2, CYB561A3, CCL5, TNFRSF6B, CCL20, PPP1R17, GPC3, QPRT, IL1B, GFOD1, ETV3L, CXCL5, ZBTB20, ADORA2A, TNIP3, IL32, CEACAM3, IL2RA, FCAMR, NKG7, ACKR3, ADTRP, REC8, P2RY10, CSF3, PDE4D, CD22, MTMR11, RHOH, CYP3A5, DTX2, CXCL1, PLXNB3, CHI3L2, MARCKS, PTGIR, PKIG, STARD13, ITIH1, IL23A, IL7R
Column: cr20161x8.xlsx-2D_MTPP_spec_Pa-Unnamed_13

Genes (29): RAB11FIP4, PTPRG, IGSF9, CAMKV, ANK1, NHSL2, DUSP26, PDE1C, RAB37, SYT15, ITIH5, ADGRG5, LRRC75A, CHRNB4, FAM228A, ST6GALNAC5, CEACAM8, ZAR1, CLMP, KIAA1217, PLPPR3, SPOCK2, PROK2, GP1BB, CNTN1, CPLX2, CPNE9, AVPR1B, LAIR2
Column: cr20161x8.xlsx-2E_Mb_spec_Pp-Unnamed_13

Genes (45): HECW1, HAPLN3, FN1, SACK1F, BCL2L14, CRABP2, GBP5, FCGR3A, ASPA, MICAL3, VGF, MARCO, TBX2, OVCH1, CACNG8, TRIM15, ANKRD22, HOXD10, TNC, KCNQ4, LPO, PTCHD4, JAKMIP2, NTM, BCL2A1, MYOM3, VEGFC, GPC4, ZSCAN1, ANK2, DEGS2, APOBEC3A, SPX, USP2, GSTO2, UGT8, TBX21, THBS2, NXN, PCSK6, MEIS3, OCSTAMP, GAPDHS, ZNF678, EDN1
Column: cr20161x8.xlsx-2F_MIFNg_spec_Pp-Unnamed_13

Genes (236): MAP1A, PTGER1, ERICH3, PALM3, GFRA1, XKRX, C1QL2, AKAP12, NT5C1A, NEDD4L, HOMER2, DNASE1L2, HES3, DOK7, LGI3, CCL13, COL26A1, COMP, CD200, CDH1, TLCD5, CACNA1D, TENM4, GABRB1, CACNB2, ITPRIPL1, ANKRD18B, RXRG, BCL7A, CD34, VSTM2L, C1QL3, SNAP25, MMP12, GIPC3, PXDN, B3GNT6, TMEM145, PLPP3, CCDC177, CHST1, TNNI3, SHANK1, REEP2, NKX2-4, PALLD, ESPN, CRH, EBF2, TOX2, SLC26A5, RBM20, TEAD4, LRRC71, RUFY4, ADAMTS14, CRYGN, REEP1, GFRA3, MAFA, DHRS11, CARMIL2, RAMP1, CLSTN2, NHSL1, CAP2, CEP44, DOC2A, NPDC1, NFATC2, EEF1A2, ELOVL4, TJP1, MFAP2, PAQR6, KCTD8, FOXN4, SFRP2, CDH2, MAST1, GAL, RTN1, LIMS2, MTCL3, CAVIN2, FA2H, PTHLH, HAPLN1, CDO1, ADAMTS15, LMO1, EPHA6, NXPH4, ROR1, SLC6A5, COL5A3, GRIN2A, TMC5, GLP1R, GJD4, TAL1, M1AP, RTKN, LEPR, HSPG2, FERMT1, ADORA1, ELFN2, PLEKHG5, ADAM19, RAP1GAP, NLRP6, CA7, NPB, SLC30A4, DTNA, TACC1, LHX8, GOLGA8A, AKAP5, TBR1, PPP1R14A, SLC7A2, ALPL, PPL, MOXD1, IGSF11, SEMA5A, UCHL1, RASAL1, CSMD3, MYO18A, IL1R2, TSKU, PRRX2, ALDH1A3, GALNT18, HOXD11, PLCB4, GALNT12, CACNA1C, HRH1, CTLA4, TEKT3, IGDCC4, CNIH3, ANKS1B, LHX2, CLDN3, WTIP, PVALEF, PLPPR4, FUT1, HR, GLUD2, TTC22, TMC7, PRKG1, ZNF91, DBNDD1, EPHX4, MARVELD3, EGLN3, RIMS2, VEPH1, GCOM1, CD1A, HS3ST2, RUNX1T1, DMWD, FOXQ1, CTTNBP2, SOX21, NDST3, TMEM200A, NXPH3, DSC3, CDHR1, SLC22A17, PHOSPHO1, RASGEF1C, RASGEF1A, WNT5A, MCIDAS, SMAD9, ISM2, MYF6, ALOX15, C10orf53, NMU, S1PR5, FHL2, EPOP, SCGB3A1, VSTM4, LSR, RPS6KL1, DPYSL3, COL14A1, BCL11B, FAM184B, RGS1, CLIC3, RADIL, GALNT16, RGS22, MAN1C1, NPR1, RPS6KA2, PARM1, WSCD2, RNF180, CLDN1, LONRF2, STMND1, PCDH7, CASKIN1, EFHD1, GOLGA8B, VWA5B2, WWC1, RHBDL1, PRAG1, IL1R1, PDE1B, MAD2L2, RAB15, DLX6, LINGO2, DUOXA1, KCND2, GLS2, MPP2, DGKZ, PCDH1, SLC25A48
Column: cr20161x8.xlsx-2G_MIL4_spec_Pp-Unnamed_13

Genes (98): AGTR1, PPFIA2, PRDM8, HES1, LAD1, AMER2, BAHD1, CHRNB2, ACHE, CLDN5, EBF1, HAS1, PRSS22, ERICH6B, TAMALIN, SOX5, SHC3, MT1A, GRID2, SV2A, TBX3, RUNDC3A, TINAGL1, C1QTNF1, CERS4, SPRY4, SLC16A10, MET, CDC42EP5, HCRTR1, HRH3, BARX1, DIPK1C, CCR7, TMEM200C, GXYLT2, CD70, SLC8A3, RRAD, TIMP3, GPR157, EMP2, KL, ABCC6, CRISPLD2, PDPN, KIAA1217, ALS2CL, FLNC, SEMA4C, SAMD14, KCNQ3, C11orf96, LGR5, DNAI2, NIM1K, NRG1, EPB41L3, GJB2, MAGI2, ABHD17C, ZNF718, ADGRG2, G0S2, LGI2, PID1, INSM1, A4GALT, SLC1A1, NPAS2, THBS1, KCNJ10, CLU, COL2A1, PTGES, TMEM132A, DNER, DUSP4, HOXC9, CMTM2, MGLL, C2CD4B, STC1, SEMA4G, LRRC38, SGIP1, IGF2, NT5E, KCNT2, FBN1, GUCY2D, CARD11, MYH11, IKZF3, TFPI2, LVRN, GNAL, MYO1B
Column: cr20161x8.xlsx-2H_MTPP_spec_Pp-Unnamed_13

Genes (199): HEATR5A, FANCM, CLN3, CTBP2, HMMR, AUTS2, CHRAC1, CLEC3B, PTGER4, EXD1, GPR141, DAZL, EDN2, TVP23A, FBH1, CYB5D2, PAPOLG, PTTG1IP, NGB, PEMT, CEBPG, PNMA3, LEPR, GDPD2, RASD1, ARAF, RAB32, COL20A1, ABCA8, ARL17B, NDUFB3, PTPN23, GTF2IRD2, MED4, PLD6, MRPL1, CD34, CLEC2D, FOXJ2, COX4I1, ATG16L2, ARHGEF6, POLE, HDIP1, SSH2, TNS2, CACNB4, ANGPT1, MRNIP, ACSF3, MAB21L2, VAMP3, GPR156, NTAN1, STX2, TMPRSS11D, KHDRBS2, PRR11, RANBP6, PARVG, ABCB7, NUDT4, PLD4, HLA-DQB2, SIRPD, RP1L1, TGIF2LY, CYRIB, PCCA, PHKB, PBX3, PCSK9, ACOX3, PTS, PPIAL4E, C16orf86, C4BPA, PRLHR, FTO, GPR34, CD163, GAS7, SPIN1, CHRNB3, ADGRV1, WDR31, STT3B, ARNT, KLHL8, GBA3, PDGFC, TRIM36, CDK5RAP2, BICD1, PXK, OR9A4, SPINK2, PPP1R12A, RBBP5, MUC13, CEP78, GPRASP1, JDP2, FBXO11, NCKAP5L, MBP, WDR45B, OSBPL9, PLCB1, GP6, ACTRT2, HOMER3, THAP2, CLMB, NAPRT, UBAC2, EMB, PRKCZ, HOPX, OR10P1, LOXHD1, RBM38, TTC8, ACOT9, TBC1D9B, PARP12, PARP2, FRMD3, NSD2, FAM8A1, NRIP3, CTSS, MAGEA1, BCAT2, PCDH12, GFOD1, ALOX5AP, TM2D3, COMMD8, RAB44, TMEM273, NXF1, IGF2BP2, NARS2, ST8SIA6, KBTBD8, TMEM163, PRPF40A, MRPL48, SPRY1, HDHD5, CCDC6, RBMX, RPL11, HTR1F, XBP1, SLC39A11, CRYGB, NFKB1, LRP3, RASA1, SYCP2L, VRK2, NCOR2, SHISA5, ABCE1, CWC27, RAB14, GK3, BEGAIN, TESC, PLCZ1, GPRC5B, AKAP4, GLRA2, ASMTL, MPPE1, ARPC3, TMEM260, UBA6, NIN, CFAP126, ASPRV1, CCSER1, PADI2, ABT1, ZNF469, CRYBG2, MARK4, COX8C, TP73, CEP350, RAB3D, IRS1, TFRC, NEDD9, DUSP7, GASK1B, TDRP
Column: cr20161x8.xlsx-2I_Mb_spec_Es-Unnamed_13

Genes (541): GAS7, RANBP6, PGRMC2, ZNF438, IFT74, LAT, ST8SIA1, UBR2, SRSF3, SQSTM1, TMEM125, VTI1A, VWA8, POU2AF2, HGSNAT, MSRA, CNKSR3, MACF1, RNASEL, RDX, PLCL2, HSP90AA1, PHF2, ING5, THADA, BCAT1, DCAF5, MFSD6, PLEKHF1, BANF2, TIGAR, FASTKD4, DCSTAMP, NRSN2, CCDC154, MBOAT4, ETS1, VOPP1, PAPLN, SIN3A, RMC1, POLR1D, SH3BGR, CDK20, PXDNL, PIM1, GLS, CD99L2, NANOS1, MRPL30, GLIS1, ZNF521, NFATC3, CDK5RAP2, SMARCC1, IRF1, CCDC88A, MECR, GATB, TMCC1, KBTBD2, OTUB1, TCTN2, DRC3, KCTD21, GLG1, CCDC80, OAF, RAB6A, USP4, KLF4, FLVCR2, SUSD1, GFOD2, TPD52, VPS13D, VCAN, ZSWIM7, NRBF2, THOC2, PSTPIP1, PKN1, TRIP12, MRPL15, UTRN, PPIG, SLC39A11, ATG16L1, DTHD1, PDE1B, PLIN2, TRPA1, MYEOV, PGGT1B, AP4S1, ZNG1A, KIF1B, DYRK2, PBX3, CC2D1B, KCTD4, REL, KCNAB2, TIE1, FARS2, CDK13, IFIH1, PSPC1, TSPYL5, PDS5A, PLEKHG7, OGDH, RPS6KA3, SMYD2, MCU, MICALL1, MASTL, ADAM30, LPL, TMEM156, DIPK1A, NR0B1, MOV10, CREBBP, HSD17B13, CCDC88C, GPCPD1, E2F5, SRSF10, BCAS4, FAF2, DTYMK, DIXDC1, MPG, TTLL10, BIN3, MEGF9, RBM20, PATL2, ARFGEF1, PPP1R13B, FIG4, RBM44, ATG14, ZMYM4, ITM2B, NEK6, SFMBT2, INHBC, PROX2, ATP6V0A1, CYB5B, CFAP20DC, SPSB1, MDH2, ROCK2, SPART, SPATA21, ATG16L2, IL6ST, ASAP1, ANO6, DERA, PNOC, RUFY2, TMEM120B, LARP4B, SFXN5, FER1L6, STAM, ACTR2, SNX14, PPP2CA, TFEC, OSBPL5, GNB5, LRP12, PRKAG2, MREG, ATP11B, FRMD3, PPP2R5C, FTO, SGK1, TAF4, PTER, GNAS, ABHD4, MRPL44, ATP9B, TNS3, GSG1, SUZ12, UBAP2, AFF3, OR13A1, ADIPOR2, AKAP8, ORC2, CHCHD3, ZC3H12C, SP3, FAR2, ITGA2, RNF115, PCNX1, BAK1, NRIP1, CYSTM1, DNAJC12, CLMP, SLC1A4, PRDM5, HK2, TMEM39A, ERH, SPON1, PLBD2, RTN1, OCA2, METTL3, TRPS1, SH3GLB1, RNF111, BAALC, POLI, RHEB, ANXA8L1, MPZL1, USP50, CRCP, MDM4, NDUFA12, NDEL1, MOGAT1, TLE3, SYNC, CCNYL1, TDRD3, CSNK2A1, NCOA2, ADTRP, ZDHHC21, BCAR3, TDO2, CNOT6L, A2M, RRM2, SLC5A10, UBE2V2, EPHX3, CPQ, STX18, ABRACL, SLN, OXR1, ABCA13, ZMYM5, APOLD1, FABP5, IQGAP2, ADO, ARHGEF7, GCNT2, PTGER4, PWWP2A, CREB1, SLC25A51, GIT2, PSD3, NOX3, FXYD6-FXYD2, EMC2, APOA1, PREP, MITF, NDST1, CYFIP1, HSPB1, NUDCD3, ECHDC1, COL8A1, ASAH2, FZD1, NHSL3, PLXDC2, AVL9, ZNF81, COMTD1, PAQR5, SEC61B, MYLK2, PTRH2, TTLL3, C2orf92, RCCD1, GPR176, TYW5, MAPK14, PACS1, PIK3R1, NENF, TBC1D9B, PLEKHG6, ACER3, FMNL2, MOSPD1, ADAM17, CCR4, FBH1, EPS15, PRKCB, NDUFA9, CELF2, CDCA7, ABHD5, TLE1, TMEM63A, PKIG, MYH15, CAST, RFX2, SMIM2, LIMS3, LRRFIP2, BORCS5, FOXN3, LMO4, CST7, ZNF846, SPDYE2, EPS8L3, PARVG, ANAPC7, DHRS12, ITSN1, RBM38, NOP14, SUN2, CCDC18, MAPK8IP3, GOSR1, XYLB, HIP1, SIL1, EP400, ATP1A1, BRF1, HK3, PPARGC1B, SPOPL, FCRL5, COMMD1, HORMAD2, PAK1IP1, MCMBP, RFX3, CASP8, VGLL4, ITPRID2, RUSC2, TBK1, ATXN7, CGGBP1, SENP5, UBXN4, TNFSF10, CDKL4, KCNMB4, XXYLT1, FOXP1, ANXA7, AARSD1, CYP24A1, DUSP8, VAMP4, PLLP, MYDGF, EXTL2, EMP1, ANKRD46, PLD1, CAPZB, NMI, SQOR, HSD17B12, BMP15, RNF38, NR3C1, KIF16B, YWHAE, WDFY3, PHKG1, ADAM32, NSD2, TPM4, TSNARE1, CYRIB, NSUN6, RUNX2, EPC1, ZCCHC7, PARP16, GPR107, MARK3, CLIP1, UBE2E1, PRDM14, CHD9, KLHL28, LIPT2, IRAG1, FOXJ2, GPC4, MAP4K3, DUSP10, SMG7, NKX2-4, ARHGEF28, PRKD3, GIGYF2, SPDYE1, GCNA, CUBN, TRIM24, EMX1, TEX44, CUL5, WLS, APOBEC1, MICALL2, ZBTB8A, TSLIG1, CBLB, CD82, S100A13, CCNB2, SEC63, GALNT7, APAF1, EIF4G3, MLH1, DOCK4, SMPD1, ADAM28, DOCK10, PRDM1, ZBTB47, C7orf33, GRIP1, CAPZA1, CMPK2, SHROOM4, TGFB3, LPIN2, FBXO38, PRPF8, PAFAH1B1, CTNNB1, MNMIP1, PPP2R1A, CATSPERB, BCKDHB, FAM193A, PHC3, SELENOI, NCAPG2, HSPA4, GUSB, MAN2A1, FAM161A, UBE2I, HMGA1, H3-5, BNIP5, TMEM144, KIAA0319L, BTRC, NCLN, CCDC91, MARCHF6, LAMA3, ITGAD, RASAL2, BAG3, JARID2, SH2D6, RICTOR, PGAP1, TC2N, ARAP3, CSGALNACT1, SCIN, SLC28A3, OPTC, CUX1, KCNF1, DUSP14, VDAC1, CTSK, PEX14, OR4B1, SSH1, MGLL, E2F7, EVL, SLC75A1, NTN5, RPGRIP1, PPP2R5A, WNK1, DPYSL2, SLC6A6, MSR1, SETD2, MRAP2, PGM3, DAPL1, UBA6, HEATR3, ZDHHC4, LOXHD1, NSMCE2, PRR5, ADCK1, CCSER2, TBC1D31, GRK5, FILIP1L, SCFD1, BTAF1, RPRD2, VAC14, KLF9, OSTF1, TMCC3, CRHBP, KMT2C, BCL6, CARM1, SPATA13
Column: cr20161x8.xlsx-2J_MIFNg_spec_Es-Unnamed_13

Genes (397): ZNF366, B3GNT6, HJURP, CEBPD, SHCBP1, KLHL12, SLCO5A1, SLC6A4, TRIO, HBQ1, TLK1, TNFSF4, CACNA2D2, NPBWR1, CDK5R1, MAD1L1, VAMP3, DCLK3, SLC28A1, SMLR1, KLHL31, MUC6, FAM135B, ELOVL7, AP5M1, FOXJ2, C1orf115, CTH, RGS1, ENTREP1, SMAD6, IAH1, ETS1, MON2, FHL1, SLC9A7, SLC3A1, AFG3L2, ARL4A, LARP4B, MYOF, SRP9, MAN1C1, CASP8, VAV2, TAL1, PITRM1, MTMR1, POLB, PALLD, SLC22A16, KLF5, NTAN1, NKX6-3, ZHX2, RSBN1, SEMA3C, GOLGA8R, GOLGA8A, PCMT1, ABCA6, RANBP10, MNS1, NFXL1, RFXAP, DGKH, AKAP11, WDR1, MSANTD1, TGM2, RIC1, REEP5, MAFA, PDHB, TRAK1, IFIH1, PDPK1, KIAA0040, RBM44, DOCK7, MACROD2, MCOLN2, NDP, LBP, IQSEC1, FBXL4, FRA10AC1, PLA2G4A, RRAGB, NEB, ADSL, MTSS1, MAS1, TRIM2, NEMF, PRKAG2, TTC7B, ASB9, TMEM248, EMC1, CHML, GALNT15, SKOR2, SDR42E1, PRAG1, GPD1L, PDLIM4, EPHX4, PCSK7, PEBP1, ACAA2, ZC3H3, CDKAL1, CTDSPL, PFAS, AIG1, ADD2, CPPED1, ATL2, DAD1, ZNF496, PPM1B, CYP26C1, PTCD3, MTRR, GOLGA8B, LY96, SPATA6, NF2, MOSPD2, PAK6, CHRNA10, ZNF750, RERE, KICS2, C6orf89, B4GALT4, MKRN1, ATP11C, MGAT5, KCNK13, HTRA3, SNX29, ELP2, SLC12A4, BUD23, YPEL1, DYM, CENPU, DYNC1I2, TRIM32, HSPG2, CAMK1D, LCMT1, FSTL5, KALRN, CHFR, MITF, RGS3, CDC25A, SLC26A3, C7orf33, RAB6B, TRAF5, ERP29, EOMES, TXNDC16, FAM133B, PCBD1, TRAP1, PTGER4, MCU, SHF, KCNK1, EEPD1, PPM1L, MTURN, C20orf173, MAOA, AFDN, ZNF821, BLNK, MTSS2, IFFO2, UQCC1, ERAP2, CTNNAL1, DUSP16, N4BP1, SPATA13, ARFGEF1, GTPBP8, BSDC1, CTTNBP2, SYNPO, ACTL8, FAM13A, PMM1, COL14A1, TBPL2, CPXM1, ARL3, PXDNL, POU5F1B, LIMS1, SREBF2, TCAF2, FBXO32, PIPOX, GUSB, GMPR, DLG2, GFRA2, FIS1, RTRAF, DMD, CCDC71L, FOXI2, OR1D5, ABHD12, NGEF, DHX30, CPNE9, OSBPL8, CT47B1, PIEZO2, MRE11, PPIL3, UNC13D, KAT2B, RAB11FIP3, PDE4B, SLC29A4, PTH2R, BICD2, SOD1, CEP131, PGGT1B, EML6, GAS7, MOCOS, FUCA1, SETMAR, TMEM217, ATG4B, PPP2R1A, RBBP8, CGNL1, EGLN3, STYX, ITPR2, IRF4, CCNA1, YIPF2, XPNPEP1, CTSL, TAFA1, BCL2L14, HOMER2, SMARCC1, SLCO2A1, RAB15, CD84, SCN5A, SCAF8, ZMAT4, ATF7IP, MYO3B, ZNF704, IL20RA, LDLRAD2, ZXDC, LPGAT1, DDIT4L, PDE4D, SUCLA2, ZNF169, ODF1, EPB41L2, IARS1, PRPS1, PREP, LDB1, RUNX2, RASL10B, COPB1, PHF19, OXR1, KRT17, TM9SF2, TMED6, TIMMDC1, TRPS1, MBNL2, ANO6, PIK3R6, GANAB, AVL9, OSBPL1A, ABAT, DNTT, CEP162, NAA35, ZFAT, HACD1, EHF, ATP7B, SEC16B, TIMP3, SQOR, BTBD9, CAMK2B, WWP2, SEPTIN4, DYSF, CEMIP2, AQP1, MCUR1, MEMO1, DROSHA, SRGAP2B, MANBA, BCL7A, MID2, RASAL2, PTPRO, HPS1, CACNG5, FIG4, DOCK2, APBA2, KCNG2, HECTD2, RAVER2, ORMDL1, TMEM106B, CACNA2D1, MYL2, ZNF142, CLEC19A, NETO2, TFEC, HENMT1, FHIT, C17orf58, KIDINS220, PPP2R2B, ZNF397, MESD, POLD3, ASAH2, JMJD4, MME, LRRC18, ZNF365, CD226, NUP50, MCTS2, NRXN3, NEURL1B, TENT4B, PRDM7, CDAN1, PFKP, MYLIP, SLC39A12, ATL3, JRK, PLEKHG7, HLCS, ABCD3, SEPHS1, HS3ST1, ABL1, BCL11A, PPIAL4G, FNTA, TCIM, CALD1, FAM181B, INCENP, STK39, RAP2B, JARID2, ZC3H7A, ADD3, KIF16B, MINPP1, TSLIG3A, KBTBD8, TNFRSF11B, ARMC3, STAC, CYFIP1, CPQ, MKKS, CSNK2A3
Column: cr20161x8.xlsx-2K_MIL4_spec_Es-Unnamed_13

Genes (307): GLIS3, MEGF9, ABTB2, RTF1, UQCC2, SLC60A2, UXS1, UCP3, RAB11A, CLTC, RNF114, FAM151A, GMPR, KANK1, CALD1, SYK, UBTF, SRGAP2, GPATCH2L, SH3BP5, CCDC157, ATP6V0A2, TCIM, NRCAM, CLDN24, SLC66A1, YWHAH, TULP3, CHD6, PID1, TAF8, MICAL2, RASAL2, VAPB, QTMAN, CFAP20DC, DENND5A, SLC30A1, SPMIP3, CXCL1, DUSP10, LMNB1, RIPK2, PTGDR, CEP135, STK40, RGS9, DNAH17, RPL32, SUMO4, KDM4C, INSYN2B, ETV3L, RXRA, TNFSF8, FABP7, IL13RA1, TSNARE1, AEBP2, NAT10, DTNBP1, PAPLN, RAP1GAP2, CCDC170, CPQ, TOP2B, GPR19, ADAM7, PTEN, DYNLRB1, ATAD2, DUSP4, GADD45A, SDC2, C2CD4A, LRIG2, ZNF354B, ARFGEF1, E2F3, ZNF521, PHYKPL, VWA8, NMNAT2, DGKD, LAMC2, MRPS24, COL8A1, MAP7, EPSTI1, GNA14, CYTH1, RGL1, MIF, GPR33, FOXP1, RERE, DTNB, INHBA, OSBPL8, GOLGA6A, H3-5, ABHD17C, EPB41L3, CD274, EPGN, MPHOSPH6, GPD2, CXCL13, CRABP1, SMAP1, MNMIP1, KCNE2, CD82, SUCO, WDR5B, TSEN15, CCN6, GOLGA7B, SEMA3A, PLEKHG3, TES, MAP3K1, HBP1, ERICH1, ZNF621, CYP7B1, ZNF438, STEAP3, TWSG1, MAP2K3, TGIF2LY, SOAT1, LRRN3, TIGAR, TNFRSF21, IL15RA, PPP1R21, AGPS, GPBP1, CD163, SPRY1, PLEKHM3, EIF1B, PRPSAP1, STAT4, FAM177A1, ROS1, ZCCHC2, EPAS1, CXCL5, ATF7, BIRC6, TVP23A, COPRS, GUCY2F, DENND1A, CSGALNACT1, OGDH, TIMP3, VAPA, USF3, RPS6KA2, NR5A2, BIRC2, SERBP1, SPCS2, PPP4R2, BLTP3B, PLSCR2, SPATA12, OXSR1, UBE2E1, PRKACB, MED18, FZD1, TRIB1, ASAP1, ARHGAP1, CAPRIN1, IKBKE, TMEM168, WDR20, CCR7, SH2B2, STARD13, PTPRE, ZNF532, RFTN1, VRK2, GOLGA4, SLC24A1, TXLNA, FGGY, TLR2, CEBPD, DNAJC3, CCDC102B, PREP, DDO, TRERF1, NFKB1, EDEM1, NCK2, CXCL6, STYX, BMP10, TRPS1, SNX9, ENTPD7, MIS18BP1, RASL11B, ZDHHC14, BCAT1, XKR8, DCTD, MME, SMARCA4, PRRC2C, PLIN4, TOGARAM1, AOAH, EIF3G, CRYAA, CUL2, ETFBKMT, TLK1, SSPN, MAPK8IP1, THBS2, CDC42SE2, GADD45B, INSM1, FARSB, MTHFS, AKIRIN2, TPST1, SLC19A2, SERPINA10, SMC6, MAP3K4, HSPG2, STX16, DNAJA1, CYP3A5, CAPZB, MAF, UBAC1, HHIPL2, ERICH6B, TXLNB, HS6ST1, TRIM14, ISG20L2, ELK3, TMEM245, TNIP1, RARB, CAPN2, MPZL1, DLGAP1, ART4, CDYL2, LRMDA, TP53BP2, SLC23A2, RCAN2, LATS2, SLC44A1, SNX6, NIPSNAP1, VMP1, BASP1, RBM33, GTPBP4, ITPR2, DNAH7, NMI, SLC16A6, TRIP11, PPP1CB, GSK3B, LAMP3, RELB, PRDM2, MUSK, CHD1L, LRCH3, ALPP, COL14A1, ZNF385B, FITM1, FHDC1, RNF7, PPIF, CPA6, HERC5, R3HDM2, IL7R, FIGNL1, DCPH1, ASS1, ZZEF1, WTAP, IL31RA, C11orf91, MAP1LC3C, KIF1B
Column: cr20161x8.xlsx-2L_MTPP_spec_Es-Unnamed_13

Paper: PMC4746609 (part 1 of 7)
